Paper: PMC7746233 (part 2 of 2)
Gene lists read by software from the paper's tables and supplementary files (Rummagene). Names were converted to human gene symbols, whatever the organism studied; row order is not kept.

Column: elife-61405-fig6-data1.xlsx-Fig6D_unique_up-cluster_str
Caption: STAG2-/- and regulation pattern (up- or downregulation). Source data is available for C,D in **Figure 6—source data 1**  Gene expression data for Figure 6
Genes (370): ERLEC1, RNF166, ZC3HAV1, NFAT5, RFX1, KMT2C, CBFB, SFPQ, CSNK1G2, HERC1, KIFC3, RASL10A, GRK5, KIF20B, TSPOAP1, MED13L, KLF3, INAFM2, TUBAL3, NRARP, TMEM248, IL16, UBTD1, ARFGEF1, BHLHE40, TMEM91, DNASE2, CBL, IFNGR2, EPS15, LNX2, CDC42BPA, FNDC3B, CHKA, REST, ZNF276, NFATC1, CHD9, ACER3, FYTTD1, SKIL, YWHAZ, CCAR2, TLK1, NOM1, MTERF2, TMX4, NECTIN2, SLC35F2, SWAP70, PLXNA4, P2RY11, SOS2, RASSF3, SFMBT1, LTO1, HIPK3, FSCN1, INPP5F, AMOTL1, ARF4, RLIM, MAPKAPK2, HECTD1, E2F4, STK24, ETV3, ELK3, STYK1, TASOR2, GAL3ST4, EP300, MAP4K4, ZMYND11, XAF1, GPR75, SLC38A1, PDE4A, DIPK2A, RRM2B, IL18RAP, KDM2B, ANKRD11, ELK4, RICTOR, RBBP6, BAZ1A, CDH26, CENPF, CREBBP, GRAP, NINJ1, DOK3, ARHGAP27, SPIN4, OLFM2, SEPTIN9, CCDC93, FMNL3, ITGA5, TMEM170B, MAP1S, RESF1, NFATC2, RUMY1, P2RX5, INPPL1, MACF1, SPEN, PIP5K1C, TAB2, GP6, SRMS, NIPBL, MED14, ILKAP, TOR4A, ITPKB, XPC, GATAD2B, TRIM38, LEMD3, ZBED4, TMEM40, WRN, NRP1, TET3, SEMA3G, ARHGAP21, PHTF1, ARFGEF3, SUSD1, PPP6R3, RBMS1, OTUD3, BCL2L11, NEK6, ZBTB4, AMPD2, ABCD3, ERF, CMIP, FUBP1, RALGDS, SPRED2, ZNF407, MAP3K8, MICAL3, SLC3A2, DDHD1, PTGS2, CCDC102A, LRRK1, BTRC, SYK, TNRC18, CLIP2, AP5B1, SYT15, CD82, SP2, PPARGC1B, CD58, SACS, ATAD2B, ANKMY1, NLRP3, RBM33, SDC4, VAV1, PAN3, ZNF653, PDXK, RHOF, UBA5, PODXL, KRAS, LSG1, SAFB2, PLXNA2, NOS3, MIS18BP1, NLRP1, USP9X, SLC45A3, LIN54, ABCD1, CHD2, STX1A, SPRED1, ZNF704, KCMF1, LMBR1, ITSN2, NUDT14, TBC1D16, NCOR2, ADGRG1, DENND5A, INSIG1, KLF10, FGR, POLG2, PCM1, ZNF594, ITCH, ECPAS, TSC22D3, MBNL2, IDS, BTBD7, AURKA, REEP5, EPB41L4A, XIRP2, ZFP36L1, GMPR, KMT2D, GPR35, CREB5, WNT11, FNIP1, DVL3, PITPNB, CMTM3, PHTF2, ANKRD10, ARID5A, ARHGAP11A, SH3TC1, HIP1R, SEMA4D, ELAPOR2, AHNAK, HELZ2, FMR1, INO80D, LYN, IFFO2, PTBP3, BPTF, SCAF11, ANKRD13D, ADAMTS10, RASGRP2, ARIH2, QSER1, RBMX, LUC7L3, GP5, SLC16A5, ZSWIM6, CFLAR, WSB1, PRRC2C, DENND1B, SHANK3, GPR132, LPCAT2, ARFIP2, CFAP161, EHD1, CREBZF, THUMPD1, LRP5, PSMG4, SLC7A11, TULP4, ZNF641, KIAA1958, SLC27A6, DGKH, PAFAH1B1, LIMK2, SP7, GSK3B, TSPAN18, MBP, NLGN3, STARD4, RNF44, RNF103, RAPGEF3, IER5, ARID2, PPP4R1, PSD4, INTS6L, WBP1L, PUM2, PHACTR2, ZNF175, LRCH1, FHL3, MINDY1, MYO1C, SNX30, EPHA4, ZNF121, MINAR1, TBKBP1, ASH1L, SH3GL1, EP400, MMP14, PDE7A, MYD88, WAC, NHSL1, CRISP3, JAG2, SLX4, ITGAV, TSPAN14, SLC71A2, TNPO1, MAN1A1, CPEB3, LPAR2, LPAR6, CPAP, DYNLT5, PIAS2, NHSL3, PPP1R9A, SH2D3C, NARF, SLC7A5, MOV10L1, SOCS4, SMAD3, TSEN54, IKZF3, TXNRD1, DMPK, BOD1L1, JMJD1C, MICAL2, SLCO4C1, SLC8A3, MIDEAS, ZNF853, SH3BP1, GPA33, JADE3, ALDH9A1, GRB10, FAM110A, MOB1B, KAZALD1, BCR, TBL1XR1, EEIG2, KCND1, SMG1, RAB2A, SLC30A7, RHOH, FHOD1, CACUL1, IL6ST, TCERG1, SMC5, KLF13, EWSR1, ATP13A3, PLEKHA7, ZBTB46, DYNC1H1, AGO3

Column: elife-61405-fig6-data1.xlsx-Fig6D_unique_up-hgnc_symbol_1
Caption: STAG2-/- and regulation pattern (up- or downregulation). Source data is available for C,D in **Figure 6—source data 1**  Gene expression data for Figure 6
Genes (377): ARID5A, MMP14, FUBP1, REST, ATP13A3, LYN, CD82, TNRC18, ZNF594, ERF, TSC22D3, LRCH1, RRM2B, USP9X, SRGAP2, CPEB3, POLG2, ARHGAP11B, SPRED2, ETV3, ITSN2, PAN3, TLK1, PIAS2, INAFM2, SPIN4, ZBTB4, LPAR6, SLX4, KMT2C, REEP5, SOCS4, RAB2A, ZSWIM6, IFNGR2, GRB10, TMX4, KCMF1, KLF13, CENPF, ANKRD11, GPA33, HECTD1, IL6ST, RICTOR, TULP4, MINAR1, DENND1B, ABCD3, HIP1R, INSIG1, FMR1, HELZ2, CCAR2, CDC42BPA, EPB41L4A, XPC, SMAD3, TXNRD1, SACS, SOS2, INPPL1, IL16, NUDT14, AHNAK, PHACTR2, E2F4, MOV10L1, TSEN54, RASL10A, DCP1A, SYK, SUSD1, BOD1L1, NFAT5, CACUL1, DIPK2A, RNF166, SLC71A2, ZNF704, WRN, PPP6R3, TBKBP1, LRP5, AMPD2, OTUD3, BHLHE40, EWSR1, XAF1, NOS3, FSCN1, KIAA1958, ZNF121, ARHGAP21, GMPR, KIF20B, SNX30, TUBAL3, MIDEAS, RNF44, CREBBP, DYNLT5, LIN54, PSMG4, PAFAH1B1, RAPGEF3, NEK6, BCL2L11, ECPAS, TBC1D3F, SRMS, RALGDS, SP7, MYO1C, ZMYND11, GPR132, IFFO2, SPRED1, RNF103, DNASE2, PHTF2, SLC16A5, STYK1, MOB1B, EPS15, AURKA, ACER3, ANKRD10, SEMA3G, SH3GL1, PODXL, JADE3, NLRP1, NFATC2, SPEN, PLXNA2, GPR35, TMEM248, MBP, ELK4, PIP5K1C, NRP1, LNX2, MED14, KCND1, NIPBL, RBMS1, GSK3B, NHSL3, CREBZF, ARFIP2, ITGA5, MICAL3, RESF1, EP400, MBNL2, SH3TC1, LUC7L3, FHL3, ARFGEF1, ZNF276, ARHGAP11A, OLFM2, EXOC3L2, PDE7A, GPR75, TCERG1, SLC35F2, NLRP3, FNIP1, BPTF, ITCH, TMEM170B, FGR, MYD88, ARID2, RLIM, ADAMTS10, FYTTD1, CDH26, ZNF175, YWHAZ, PPARGC1B, ITGAV, ADGRG1, ILKAP, NLGN3, KMT2D, INO80D, ZNF853, DDHD1, HERC1, EPHA4, RBBP6, MICAL2, BCR, STARD4, KIFC3, GAL3ST4, ALDH9A1, CCDC93, SMC5, SKIL, AGO2, P2RY11, AGO3, PSD4, IDS, IER5, CHD2, P2RX5, PITPNB, TBL1XR1, ZBED4, MAN1A1, RBMX, ZBTB46, BAZ1A, MAP4K4, ELAPOR2, EHD1, CLIP2, PPP1R9A, KRAS, TSPAN18, ANKMY1, EP300, CD58, GP5, SLC30A7, THUMPD1, CPAP, CBFB, CHD9, NINJ1, MAP3K8, WSB1, PTGS2, PUM2, PLEKHA7, WBP1L, RBM33, LIMK2, RASSF5, EEIG2, NRARP, SLCO4C1, TSPOAP1, MINDY1, GRAP, CHKA, GRK5, NOM1, HIPK3, CREB5, SLC7A5, SDC4, LEMD3, ATAD2B, ABCD1, IL18RAP, PRRC2C, SMG1, UBTD1, LTO1, DENND5A, SWAP70, TOR4A, CSNK1G2, BTRC, SCAF11, SEMA4D, DYNC1H1, NECTIN2, PPP4R1, STK24, UBA5, PCM1, QSER1, PHTF1, TET3, STX1A, ARF4, NARF, SLC27A6, RFX1, KLF10, RUMY1, LMBR1, TAB2, CMIP, CBL, MED13L, ERLEC1, NFATC1, KLF3, LPCAT2, MTERF2, RHOF, CFAP161, CFLAR, SH3BP1, MIS18BP1, VAV1, SAFB2, PDE4A, TBC1D16, IKZF3, PLXNA4, LPAR2, ZFP36L1, TSPAN14, FAM110A, GATAD2B, SH2D3C, BTBD7, SLC45A3, INPP5F, CCDC102A, ANKRD13D, SP2, LRRK1, DMPK, TMEM91, JMJD1C, SHANK3, SFPQ, PDXK, MAP1S, SLC3A2, MACF1, ARFGEF3, ZC3HAV1, ZNF641, AP5B1, FMNL3, WAC, CRISP3, RASSF3, FNDC3B, MAPKAPK2, ZNF653, CMTM3, DVL3, SFMBT1, GP6, JAG2, SLC8A3, NHSL1, RASGRP2, ITPKB, INTS6L, PRRC2B, ARHGAP27, KAZALD1, PTBP3, FHOD1, NCOR2, TASOR2, TRIM38, ASH1L, SLC38A1, ARIH2, TNPO1, RHOH, XIRP2, SYT15, KDM2B, LSG1, ELK3, AMOTL1, WNT11, SLC7A11, DGKH, TMEM40, DOK3, ZNF407

Column: elife-61405-fig6-data1.xlsx-Fig6D_unique_down-cluster_str
Caption: STAG2-/- and regulation pattern (up- or downregulation). Source data is available for C,D in **Figure 6—source data 1**  Gene expression data for Figure 6
Genes (161): NOSTRIN, UGDH, BTN3A1, PGPEP1, NDUFA8, PIGP, MTHFR, EHMT2, RINL, FREM1, CCDC61, TCTN3, SCAMP5, RAB37, TMEM160, ALS2, VIPAS39, GYPB, UCP2, TDRKH, FUZ, ATG10, NIT1, UBC, PCYT2, SPC25, THAP8, CEP78, SELPLG, SMIM12, ATPSCKMT, SLC25A4, FES, POLA2, STX3, SAMD9L, TMEM129, HDDC3, SPOUT1, ZNF296, SHMT1, SLAMF6, C1orf116, KLRG1, CEP70, MKNK2, EEFSEC, TEF, LRRC20, GYPE, EEF2KMT, FHL2, ELMO2, SLA, NEU1, PLD1, EEF2K, ABCC10, KYAT3, RPP25L, LDAH, NMT2, NR2F6, OBI1, SULT1B1, NECAP2, TMEM63B, MPV17L2, COG6, KIAA0319L, RDH10, RPUSD3, DNAJB1, CBR1, CDC42EP2, CYB5R5, STUM, SLC33A2, TMCC2, ASAP3, MEF2C, COQ8B, INKA1, ADAM22, ST6GALNAC4, MS4A3, GFM2, FLRT2, MRFAP1L2, TNFSF13B, NR3C2, EAF2, HMGCL, CEP57L1, NUDT16, FAXDC2, BRSK1, SRBD1, RFXANK, DNAAF5, PCDH10, ASTN2, TTC5, EXOC1, SWT1, TMEM101, CDIPT, CBX2, PSMB5, EFNA5, ANO7, TIPE2, FANCE, CMAS, SDE2, PDE3A, RAC2, SRRD, PREB, TREML2, TESMIN, LIPH, CCDC34, RWDD2B, FOCAD, BNIP3, PYCR3, GMPPA, EPDR1, PMS1, SLC25A11, NBPF1, UBR3, COA3, CD79B, PSKH1, WRNIP1, ATP7B, PNPO, ICAM5, CYB5R1, NUDT2, FAAP100, LIPE, ACOT13, MRPL12, COPS7A, CEP131, SLC29A2, OGG1, GATA2, SH2D1B, FIG4, KDM5B, SPHK2, CD48, CPED1, EHHADH, NT5DC1, PLA2G4A, SLC25A29

Column: elife-61405-fig6-data1.xlsx-Fig6D_unique_down-Unnamed_3
Caption: STAG2-/- and regulation pattern (up- or downregulation). Source data is available for C,D in **Figure 6—source data 1**  Gene expression data for Figure 6
Genes (159): EPDR1, GMPPA, SLC25A29, TTC5, SLC29A2, FOCAD, KLRG1, TMCC2, CBX2, NECAP2, COQ8B, GYPE, FREM1, LDAH, EFNA5, ADAM22, CD79B, FAXDC2, UBR3, SCAMP5, EHHADH, TMEM101, LRRC20, SELPLG, RPP25L, EEF2K, NUDT16, KYAT3, SRRD, SLC25A4, PNPO, SWT1, ZNF296, SPOUT1, OBI1, NMT2, UCP2, ASAP3, KIAA0319L, PREB, FUZ, FAAP100, MTHFR, RWDD2B, KDM5B, NUDT2, CEP70, PIGP, EHMT2, SHMT1, STX3, NBPF1, CYB5R5, SH2D1B, RAC2, RDH10, EXOC1, PYCR3, PDE3A, PCDH10, GYPB, SMIM12, ST6GALNAC4, BTN3A1, CBR1, SLC33A2, NIT1, NEU1, CDIPT, TCTN3, SLA, RPUSD3, POLA2, ICAM5, DNAJB1, CYB5R1, CCDC34, CEP78, ATPSCKMT, SPHK2, RINL, TMEM63B, WRNIP1, RAB37, EEFSEC, UGDH, SLAMF6, TNFSF13B, SAMD9L, EEF2KMT, STUM, TMEM160, SPC25, ELMO2, MKNK2, PSMB5, COG6, CPED1, SULT1B1, TREML2, FES, FLRT2, BRSK1, ANO7, VIPAS39, UBC, NR3C2, PCYT2, ABCC10, CCDC61, MPV17L2, FHL2, SLC25A11, MRPL12, LIPH, PSKH1, LIPE, ASTN2, TESMIN, HDDC3, GFM2, OGG1, NDUFA8, SDE2, COA3, BNIP3, MS4A3, TMEM129, HMGCL, ALS2, DNAAF5, C1orf116, INKA1, ATP7B, FIG4, CD48, PLA2G4A, PGPEP1, CEP57L1, CMAS, NOSTRIN, PMS1, THAP8, TIPE2, GATA2, TEF, EAF2, SRBD1, ACOT13, ATG10, FANCE, COPS7A, CDC42EP2, PLD1, MEF2C, TDRKH, NT5DC1, RFXANK, NR2F6
